Paper: PMC4600279
Source: Rummagene, which extracts columns of genes from supplementary tables. Genes are given as human symbols even where the study used another organism, and not in the table's order.

Column: 12885_2015_1676_MOESM1_ESM.docx-0-Gene
Genes (12): WIF1 CDH1 RASSF1 MGMT CDKN2A CDH13 GSTP1 TP73 APC MAL BRCA1 TWIST1
